Source: Rummagene, which extracts columns of genes from supplementary tables. Genes are given as human symbols even where the study used another organism, and not in the table's order.

Genes (24): KCTD11, UBR5, TRMT10A, DYSF, MAST3, ARRDC3, RPP21, ADM, KRT19, JUN, TAP2, ERRFI1, IGFBP3, TMEM253, DDIT4, NLGN2, NOG, NDST1, SLC2A3, GIGYF1, DEPP1, SF3B1, SDK2, ANKRD37
Column: 41598_2021_Article_81843.nxml--ENSEMBL_ID
Caption: (Thermo Fisher Scientific, Waltham, Massachusetts, USA) used in this study are listed in Table **5**  List of the gene-specific primers used for RT-qPCRADMAJUBAAREGARRDC3CTGFCXCL2CXCL8CYP1B1DDIT3DDIT4DEPP1EGR1EPGNEREGERRFI1GAPDHHBEGFIGFBP3IL1AIL6IRS2JUNNCOA7NR2F2PHLDA1PIK3C2APPP1R15ASASH1SCL2A3SERPINB2TIPARP

Genes (25): DDIT4, CTDP1, NDST1, UBR5, TRMT10A, KRT19, SDK2, ADM, KCTD11, NOG, ANKRD37, GIGYF1, TMEM253, TAP2, DEPP1, JUN, DYSF, SLC2A3, RPP21, IGFBP3, ARRDC3, NLGN2, SF3B1, MAST3, ERRFI1
Column: 41598_2021_Article_81843.nxml--Symbol

Genes (30): GAPDH, AJUBA, DDIT4, CCN2, CXCL2, PIK3C2A, SASH1, PPP1R15A, IGFBP3, SERPINB2, CXCL8, IL6, ERRFI1, NR2F2, TIPARP, NCOA7, EPGN, IL1A, CYP1B1, DEPP1, IRS2, PHLDA1, EGR1, JUN, ARRDC3, EREG, DDIT3, ADM, AREG, HBEGF
Column: 41598_2021_Article_81843.nxml--Gene

Paper: PMC7840928
